Paper: PMC4254282
Source: Rummagene, which extracts columns of genes from supplementary tables. Genes are given as human symbols even where the study used another organism, and not in the table's order.

Column: pone.0110073.s006.docx-0-Gene
Caption: excised and submitted to the procedure indicated above. Not surprisingly, the results (shown in **Table S2**)  Primary sequence of all peptides identified for proteins a to h and data relative to their molecular mass and isoelectric points. (DOCX)  Click here for additional data file
Genes (8): ACTB ALDOA CSTB ENO1 GAPDH HSPA9 PDXP PGAM1
